Paper: PMC8907092
Source: Rummagene, which extracts columns of genes from supplementary tables. Genes are given as human symbols even where the study used another organism, and not in the table's order.

Column: 43032_2021_Article_691.nxml--gene
Caption: ChamQ Universal SYBR qPCR Master Mix (5 μl), forward and reverse primers (0.2 μl, **1**)  Gene-related informationABCA157.6ABCG160.6LDLR58.2SRB159.7SULT2B158.7STS57.1CYP19A1LPCAT359.4PLA2G4A55.7PTPMT158.1CRLS159.6MAPK161.0LY9658.3
Genes (13): LPCAT3, STS, SCARB1, PTPMT1, CYP19A1, LY96, CRLS1, SULT2B1, PLA2G4A, ABCA1, MAPK1, LDLR, ABCG1
